Paper: PMC12650716
Source: Rummagene, which extracts columns of genes from supplementary tables. Genes are given as human symbols even where the study used another organism, and not in the table's order.

Column: biomolecules-15-01624.nxml-Table_2-MutationType
Genes (16): ARL2BP CDHR1 COQ5 IMPG1 MAK NRL OFD1 PDE6A PDE6B PRPH2 RDH11 RHO RPE65 RPGR TULP1 USH2A
